Gene lists read by software from the paper's tables and supplementary files (Rummagene). Names were converted to human gene symbols, whatever the organism studied; row order is not kept.

Genes (159): CXCR4 SPP1 IL33R ORAI1 HIF1A CCL4 ITGAM CXCL2 LDLR ITGB1 CD44 TLR2 PTAFR C3 SELPLG MAPK14 MYD88 CCL2 FCGR2B TNFAIP3 ACTN1 WASL CEACAM3 ACTG1 FPR1 ENO1 S100A12 F2RL2 KRT10 ARPIN RIPK3 MGAM CXCR1 SIGLEC14 ALPL S1PR2 RIPK1 CXCL1 DEFA3 FCGR3B C3AR1 PKM PIK3CA CAMP G0S2 IL12A IL36RN LPAR3 DYSF TLR9 MAPK1 PDE4B MAPK3 HPSE CCL5 ENTPD4 KCNJ15 TNF ATG7 AKT1 SUCNR1 MYH9 IL5 TLR7 CRISPLD2 IRF1 ACTB HMGB1 AZU1 GPBAR1 CTSG CLEC4E ELANE IL1B SRC FPR2 CSF3R FCAR KCNN3 S100A9 CYP4F3 TLR4 CASP1 HRG IL17A KLF2 PROCR LILRB2 SELP OPA1 SOCS3 TIMP1 CFTR MTOR CXCL8 NLRP3 NFKBIA SLC22A4 ILK CXCR2 CREB5 CD177 CAT NFE2L2 MPO MMP9 GSDMD CARD11 FGL2 PARVB PRTN3 S100A8 SGK1 CLEC7A TICAM1 CEBPB TNFRSF10C NFIL3 MCOLN3 IL33 AKT2 BST1 MNDA LCP1 PADI4 MAPK7 IL6 C5AR1 MFN2 CCL3 CYBB SIGLEC5 CCDC25 ITGB2 SLC25A37 CTSC CD93 SYK DNAJB1 CD274 CLEC6A ACTN4 MME DNASE1 LYZ NOX4 CPPED1 CSF3 TECPR2 TLR8 F3 STAT3 H2AX IRAK4 TKT MFN1 PF4 LTF P2RX1
Column: 12950_2025_462_MOESM1_ESM.xlsx-Supplementary_Table_S1-Supplementary_Table_S1_NETs-related_genes

Paper: PMC12382069
